Source: Rummagene, which extracts columns of genes from supplementary tables. Genes are given as human symbols even where the study used another organism, and not in the table's order.

Genes (5): F3 ATP5PF F5 F8 F2
Column: pharmaceutics-13-00151.nxml--Formulation_Code
Caption: the shear stress, which is an indication of a pseudoplastic behavior, as demonstrated in **Table 4**  Composition of the prepared ophthalmic in situ gels and hydrogels formulations and the obtained results for viscosityISGHPMCF2F3F4F5F6HydrogelF8

Paper: PMC7912274
